Paper: PMC8958358
Gene lists read by software from the paper's tables and supplementary files (Rummagene). Names were converted to human gene symbols, whatever the organism studied; row order is not kept.

Column: mmc2.xlsx-S_information_Table_S2A-Unnamed_15
Caption: Supplemental Table S2
Genes (862): MED14, PRCP, F8, MMP9, RNASE11, MSLN, CEACAM7, LY6G6C, CD40, POLR1A, SLCO6A1, C10orf88, IL4I1, CES1, ACRV1, KLK11, GPR17, CTSH, CD34, PTGS2, FAM187B, F2, SCARB2, ECM1, APCS, C8orf34, BAZ2B, HLA-C, MEGF8, SRPRA, KIF9, ITGA6, PLOD1, ITGB7, PLPP1, MPZL3, POLQ, TMEM8B, NUP210, GFRA2, EDIL3, CTSL, BGN, SLIT2, CRELD1, GDAP2, FUCA1, PON1, FUCA2, RARRES1, COL6A1, ANO1, NOB1, GXYLT2, GGH, PKD2L2, FSIP2, TOR1B, NFASC, KIF27, GPATCH4, FAP, MMP8, COL1A2, TGFBR3, NAAA, ZNF223, PKD1L1, EMILIN3, CST8, IZUMO1, SCMH1, ITGB1, TGFB2, LRP2, ZMYM2, SLITRK2, ZBTB41, SEL1L3, L1TD1, CEACAM8, ST8SIA3, MTUS1, STAB1, CSF2RB, SUN1, ENG, UGGT2, CLPTM1, BPNT2, LRRC37A3, SLC6A14, ATRX, GALNT3, SEL1L, NCOA3, ZNF85, NPTN, PLCB2, FMOD, GUSB, CCDC110, WNK1, SCARA5, ADAM8, KIAA0586, EGF, CREG1, SLC6A16, THBS1, KCP, TMEM232, LYPD4, GLT8D1, SERPINA5, SPPL2B, KCNU1, MUC12, SRBD1, LCN2, FAM234B, GLG1, TNFRSF11B, NMT1, SP110, GALNT18, EFEMP2, ZNF728, MKI67, IZUMO2, ITGB8, AFM, GLB1L, ANO6, EXOSC10, MUC5AC, GPC1, ASIC2, ENPP3, ADAM7, ZNF674, MUC5B, DDX43, SLC26A8, TTN, SLC33A1, FSTL1, CFAP58, GLA, EFCAB14, TIMP3, DPP4, AGBL2, ADAM9, SETD2, CTSV, HIVEP3, APOB, PON3, TPD52L1, HSD17B12, ERVFRD-1, FRG2C, ITGA2, NXPE2, CPE, TRIM33, ERV3-1, RNASET2, CLIC2, MTTP, MAP3K7, ACR, NRP1, CCPG1, TMEM245, EP300, TMEM95, HDHD2, PRSS21, TLR7, P4HA1, PDILT, BLTP1, TAMM41, AZGP1, EPYC, SEMA3B, CD14, C2CD3, CLEC1A, STS, PCSK4, LIFR, NPTX1, TMEM87A, DDIAS, ADAM29, TMEM217, GPX4, DEFB132, PRSS37, CD47, ERI2, NAV3, TSPAN13, PTPRN2, EFNA1, GCNT2, MUC15, KIF15, SIAE, SEL1L2, TSHR, PLCE1, KIFBP, FTH1, CPQ, CCDC27, BBIP1, TOR1AIP2, HSP90B1, PLBD1, NCSTN, LPL, NPAS3, NT5E, CRYBG3, GAA, SLC15A2, DYNC2H1, TOR4A, CEMIP2, SCARB1, LRRC8C, QPCT, THBS3, IGSF10, DENND5B, CD200, SULF2, FCGBP, MACO1, DSC2, JMJD8, PGAP1, KMT2E, A2ML1, FREM1, TIMP1, RTN4RL1, ASAH1, STAB2, IDUA, ITGAX, CTSC, TFRC, STIM1, GINM1, FICD, BMP1, CRELD2, MACF1, TLR8, RCN1, SPOCK2, TMPRSS2, CNTN2, ACE, SLC22A16, CATSPERD, SIRPD, ELAPOR1, CTSA, AZU1, SEMA4B, MXRA5, NCLN, ITGB5, AHNAK, ISLR2, CUBN, THBS2, KIAA1755, NEXN, CTBS, LTBP3, BCAP31, MCM8, ST3GAL1, CRTAP, CNNM4, PRSS12, KLHL10, NBEA, LAMP1, HSPG2, TXNDC16, ANKRD35, BBS10, DKKL1, BTD, METTL22, KLK5, STT3A, PNPLA8, HINT3, ORM1, ZNF723, ZFAT, ITPRIP, SCGB2A1, TNC, NBL1, ST14, OLFM2, M6PR, KIAA0319L, SPMIP11, TENM2, HEXA, IL1R1, LAMB2, BOD1L2, TUT4, CEP57, TSPAN1, MLH3, LNPEP, NEO1, LRP1, ACRBP, DCHS1, SPAM1, SCUBE2, APOH, HSPA13, LRRC53, STT3B, NEMP1, MERTK, PDGFC, FOXM1, DPEP2, MIA3, CATSPERB, SEMA7A, TPP1, MAN2A2, LGMN, SUN3, TFPI2, AGRN, LAMA1, APLP2, IL18R1, PLOD3, ADGRF4, DPEP1, MYH11, CCDC160, ERLIN1, PRSS50, PTPRC, CPO, TBL2, CABLES1, BST1, CPAMD8, NTPCR, SLC39A6, CDCP1, PTTG1IP, DOCK11, ACAP2, AGTR1, PRSS55, NUP153, TTC17, APCDD1, POMT2, ITGA2B, PGAP6, CDH17, OGFOD3, PLOD2, DPEP3, EMB, ATP7A, CFI, PON2, SEMA3C, CAMTA1, SYDE2, CDH3, CLU, LFNG, CP, TPST1, ITGB2, SIGLEC5, P4HTM, NCAM2, APMAP, PTPRJ, PLD3, PTPRD, CEACAM1, HRG, NIPBL, BSCL2, JAG1, TPRKB, POGLUT1, GP2, ASPH, ADAMTS12, PLBD2, GNPTG, CD59, MMEL1, TXNDC15, SVEP1, MGAM, THY1, SPINK2, C19orf18, SYT4, THOC2, NPNT, GNS, SLC1A4, GRN, ANKRD12, SCN7A, CGA, ADAM28, MPO, PFN1, EYS, TMEM9, ACP3, IZUMO3, SEMA3D, BCAN, LRRC26, RAB2A, C4orf54, STIP1, LRCH2, SUN5, AMIGO2, ATP6V0E1, TTLL4, SECISBP2L, NPY5R, DMXL1, WTAP, ANGPT1, CLEC12A, CES4A, C9orf57, RBM19, VNN2, LPIN2, ITGA5, L1CAM, QSOX1, CLIP1, CXCL16, RFC1, KMO, ADAM21, C19orf38, LAMA5, TMTC4, SUCO, ACP2, FRAS1, LAMC1, PDZRN4, PRSS23, PPT1, NEXMIF, TLR2, CA11, COLEC12, CACNA2D3, NAALAD2, CRACD, SIL1, CNTNAP2, CLN5, CLPTM1L, P3H1, FBXL7, SNRNP200, CES5A, EFTUD2, MUC19, PTK7, LY6K, TSPAN16, TWSG1, KCNB2, ATF4, ADAM10, ANPEP, MYH15, FGF10, SELENOP, TOR1A, SFRP4, PIP, SHISA6, CCDC158, IFT57, GPNMB, MMRN2, SUMF1, CLDND1, PTPRS, FAM174A, ZFP64, ECE1, PLA1A, PRSS41, LRIG2, ZNF704, EQTN, TMEM231, LAMA2, MLLT10, SPPL2A, UBE4B, GGT7, ERP29, SEMG2, GALNS, LRRC52, HOMER1, ENPEP, CYBB, PAEP, TLR1, SLC4A7, CDH2, PXDN, CXADR, TMEM131, HNRNPR, SPATA18, ABCA1, COL12A1, SI, MBD2, ANKRD53, ADAM30, SKAP1, SPTA1, ERAP2, THSD4, RPL28, DEFB129, VTN, MYSM1, MUC6, EGFR, FOLR1, UACA, TMX3, TMEM87B, ANKEF1, FOXRED2, RNF19A, JCHAIN, CADM1, FAM234A, VARS1, CELSR1, IZUMO4, PPIB, SPATA22, PIGS, TSPAN6, KL, ABI3BP, FBLN2, NUS1, CLPSL1, PSAP, PKD2, HYOU1, ERBB3, TMEM248, TF, GOLM2, PALS1, SYNE2, MST1, CPVL, BSG, PRSS58, SUN2, IFT74, DPY19L4, TGM4, ACE2, MMP3, SYPL1, GOLM1, SLC3A2, ERO1A, LSAMP, CNTN3, LGALS3BP, CD38, NAGA, GABRR1, EMC1, CASP8, CD63, MCF2, ATP2B2, CPZ, KLF10, LTF, SIGLEC10, ACACB, ITM2B, CPD, CTSD, OTOG, PRNP, ERLEC1, THRAP3, ADGRG2, TMEM181, FN1, AGBL4, NPC2, IL33R, BSPH1, KIF2A, GXYLT1, PCYOX1, NUP210L, ADAM18, STEAP4, ENTPD1, SLC15A1, IGDCC4, NAALADL2, ELFN2, HPX, DEFB121, HS3ST2, ABCA12, TM2D1, NPTX2, SALL3, PRRC2C, MUC2, CDC50B, SLC44A5, AHSG, ATMIN, TMPRSS11B, CPA4, TTLL11, GRIN2B, MME, DSG1, PTPRF, PRSS38, CD177, COL2A1, ST6GALNAC4, CACNA2D1, NECTIN3, ITLN1, CEACAM6, SERPINA1, SLC44A4, PBXIP1, WFDC13, PTPRT, ELSPBP1, PLXNC1, SLC7A2, CASD1, TEKT1, P2RX4, TEX9, GOLGB1, LMF2, ATG9A, P2RX2, MFGE8, CATSPERG, PSMD3, MCOLN3, MAN2B1, NRCAM, PRAMEF17, TMED9, APOD, TMEM67, RNASE1, SBSPON, SAFB2, ANO5, TPBG, LRIG1, GCNT1, CHAF1B, ABCA13, CD55, ASIC5, NAGLU, DSG2, HPS3, SORT1, ZNF74, FGL2, RASGRF1, TGFB3, COMP, C1RL, ZNRF4, HYAL3, NEU1, SLC12A6, CALR3, PRKCSH, PRSS22, ZNF81, LMBRD1, ERO1B, KLK3, EOGT, IL6ST, POFUT4, GPR107, TMED4, TXNDC11, ELANE, TCTN2, PIGN, ENTPD3, CTSF, ERGIC2, P2RX7, EXOSC7, CTSZ, ATP1B3, CRISP3, KLK2, SLC1A5, CCNJL, POT1, ASXL3, OS9, PGAP3, ATAD2, BICC1, CNRIP1, B4GALT4, PRSS54, GGT1, CPM, KIT, TMPRSS12, MPG, IGF2R, OLFM4, ITGA1, PTGDS, CD164, CHST12, INSR, PDGFD, CCDC141, SCAND3, INSL6, SMOC1, ANO7, FOLH1, SYCP1, ERLIN2, LIPG, FCRLB, FAT1, CCP110, CT83, CCDC170, SCML4, NEK5, TM2D3, SEMA3F, KREMEN1, DUOX1, JAML, ZPBP, KIFAP3, DNA2, MAP7, CD109, WNT5A, ZPBP2, SERINC3, CALML5, NPC1L1, ACHE, PRP4K, PLAUR, FILIP1, ZDHHC3, OXTR, HGSNAT, HFM1, IFTAP, C2, WDR47, ANKRD18B, SPARC, ATRN, P3H4, ITGAM, LSG1, TM9SF3, DPP7, ADAM32, ZNF317, F3, ANGPTL4, ITGAV, DEK, SLC44A1, GBA1, TSPAN3, OSTM1, TTC21A, PPP1R12A, POMT1, SSR2, ARFGAP3, MPZL2, MFAP4, LAMP2, CACNA2D2, SORL1, TJP2, CHST11, CLIP4, FANCI, TSPAN8, PIGR, SLC44A2, CD96, NAXD, CHADL

Column: mmc7.xlsx-Supplementary_Table_S8A-Unnamed_15
Caption: Supplemental Table S8
Genes (18): KIT, POMT1, BSG, IZUMO1, SPAM1, PLA1A, ACRBP, PCSK4, SUN1, ACRV1, CXADR, ZPBP, ZPBP2, EQTN, SERPINA5, ACR, SPINK2, ITGA1

Column: mmc4.xlsx-Supplementary_Table_S5-Unnamed_15
Caption: Supplemental Table S5
Genes (186): CEP57, GPATCH4, LSG1, ZFP64, CCDC110, MLLT10, POLR1A, BBIP1, EP300, SYT4, KIF9, HS3ST2, SAFB2, DEFB132, CT83, MPG, FRG2C, C4orf54, PALS1, TUT4, PDILT, TTC21A, PRSS38, MTTP, ASIC2, SLCO6A1, MCF2, GABRA1, MMP3, THRAP3, KIFBP, IZUMO1, PCSK4, SLC26A8, SHISA6, SPATA22, PLCB2, IFT74, ATMIN, WFDC13, DKKL1, ZPBP, NUS1, IFTAP, ZBTB41, NEK5, CATSPERG, NXPE2, CHAF1B, IFT57, PRSS12, NMT1, P2RX2, PTPRT, KCNU1, LRRC52, C8orf34, ZNF704, C9orf57, BCAP31, CPO, UACA, INSL6, ZNF74, TRIM33, ZNF674, NPY5R, ACR, LRRC8C, SCML4, FBXL7, KCP, GRIN2B, CCDC27, CLPSL1, CLIP1, CATSPERB, PKD2L2, EXOSC7, SECISBP2L, C19orf18, PRSS37, SEMA3D, POT1, CACNA2D3, ACRV1, ITLN1, SUN5, ELSPBP1, KMO, TEX9, DEK, GPR17, TMEM232, KIAA1755, HIVEP3, BICC1, DDX43, FANCI, PLPP1, TMEM217, GDAP2, TMEM8B, ADAM21, MKI67, TAMM41, SYCP1, DENND5B, ZDHHC3, PRSS54, TPD52L1, SLC6A16, C10orf88, CATSPERD, MMEL1, IZUMO4, NPAS3, CLEC1A, ASIC5, TMEM95, CLIP4, ANKRD35, THOC2, DUOX1, WDR47, CCDC160, ERI2, CRYBG3, KLHL10, ADAM7, ZNF728, BSPH1, BOD1L2, PNPLA8, TPRKB, TTLL4, L1TD1, CALR3, EFTUD2, LPIN2, PDZRN4, PRSS58, BBS10, ZNF723, RNASE11, PRSS41, RFC1, FOXM1, MYSM1, CCDC141, SPTA1, SP110, RBM19, EPYC, ERVFRD-1, SPINK2, SPMIP11, SIRPD, TMPRSS12, TSPAN16, ATF4, ZNF317, KLF10, CCDC158, ADAM32, ZNF223, CFAP58, CASP8, MLH3, ADAM30, IZUMO2, ASXL3, HSD17B12, ZNRF4, HPS3, PPP1R12A, IZUMO3, TTLL11, ACRBP, HDHD2, ANO5, ZNF85, RPL28, EXOSC10, NOB1, ANKEF1

Column: mmc5.xlsx-Supplementary_Table_S6-Unnamed_15
Caption: Supplemental Table S6
Genes (11): LTF, LPL, SLC6A14, ACE, CPZ, GLA, CD59, CLU, LAMP2, LGALS3BP, FN1
